Paper: PMC12531423
Gene lists read by software from the paper's tables and supplementary files (Rummagene). Names were converted to human gene symbols, whatever the organism studied; row order is not kept.

Column: CAC2-45-1285-s001.pdf-1-Name
Genes (5): YTHDF1, EHD1, BCL2, LAMP1, CD274
